Source: Rummagene, which extracts columns of genes from supplementary tables. Genes are given as human symbols even where the study used another organism, and not in the table's order.

Genes (1164): ABCF1, ABRACL, ACP1, ACTB, ACTG1, ACTR3, ADRM1, ADSL, AHSA1, AIMP1, AIP, AK2, AKR1A1, ALDOA, ANAPC11, ANAPC16, ANP32A, ANP32B, ANP32E, ANXA2, ANXA7, AP2B1, AP2M1, AP2S1, APEX1, APOBEC3C, APOBEC3G, APRT, ARF1, ARF5, ARF6, ARGLU1, ARHGDIA, ARID5A, ARID5B, ARL6IP4, ARLN, ARPC1B, ARPC2, ARPC3, ARPC4, ARPC5, ARPC5L, ATOX1, ATP1B3, ATP5F1A, ATP5F1B, ATP5F1C, ATP5F1D, ATP5F1E, ATP5IF1, ATP5MC1, ATP5MC2, ATP5MC3, ATP5ME, ATP5MF, ATP5MG, ATP5MJ, ATP5MK, ATP5PB, ATP5PD, ATP5PF, ATP5PO, ATP6V0B, ATP6V0E1, ATP6V1F, AUP1, AURKAIP1, B2M, BACC1, BANF1, BATF, BATF3, BAX, BAZ1A, BBLN, BCAP31, BCCIP, BCLAF1, BEST1, BLOC1S1, BOLA2B, BOLA3, BRIX1, BRK1, BSG, BST2, BTF3, BUB3, BUD23, BUD31, BZW1, C11orf58, C12orf57, C19orf53, C1QBP, C8orf33, C9orf78, CACYBP, CALM1, CALM2, CALM3, CALR, CAMTA1, CANX, CAP1, CAPZA1, CAPZB, CBX3, CBX6, CCDC124, CCDC167, CCDC59, CCDC85B, CCL20, CCL3, CCL4, CCND2, CCND3, CCR7, CCT2, CCT3, CCT4, CCT5, CCT6A, CCT7, CCT8, CD2, CD320, CD3D, CD44, CD47, CD48, CD63, CD69, CD7, CD74, CD81, CD99, CDC123, CDC26, CDC37, CDC42, CDK2AP2, CDK4, CDV3, CEBPZ, CFL1, CFLAR, CHCHD1, CHCHD10, CHCHD2, CHCHD7, CHMP2A, CHMP4A, CHMP4B, CHMP5, CHORDC1, CHURC1, CIAO2B, CIB1, CIRBP, CISD1, CISD2, CISD3, CKLF, CKS1B, CKS2, CLEC2D, CLIC1, CLNS1A, CLPP, CLTA, CLTB, CMSS1, CNBP, CNPY2, COA4, COPE, COPS6, COPS9, CORO1A, CORO1B, COTL1, COX14, COX16, COX17, COX20, COX4I1, COX5A, COX5B, COX6A1, COX6B1, COX6C, COX7A2, COX7A2L, COX7B, COX7C, COX8A, COXFA4, CREM, CSF2, CSNK2B, CSTB, CTLA4, CTSB, CWC15, CYBA, CYC1, CYCS, CYTIP, DAD1, DBI, DCTPP1, DCUN1D5, DCXR, DDIT4, DDOST, DDT, DDX1, DDX18, DDX21, DDX24, DDX27, DDX39A, DDX46, DDX5, DEK, DENR, DESI1, DGUOK, DKC1, DNAJA1, DNAJB11, DNAJB6, DNAJC15, DNAJC19, DNAJC2, DNAJC7, DNAJC8, DNMT1, DNPH1, DPM1, DPM2, DPY30, DRAP1, DSTN, DTYMK, DUSP2, DUT, DYNC1I2, DYNLL1, DYNLRB1, DYNLT1, EBNA1BP2, EDF1, EED, EEF1A1, EEF1B2, EEF1D, EEF1E1, EEF1G, EEF2, EID1, EIF1, EIF1AX, EIF2S1, EIF2S2, EIF3A, EIF3D, EIF3E, EIF3F, EIF3G, EIF3H, EIF3I, EIF3J, EIF3K, EIF3L, EIF3M, EIF4A1, EIF4A3, EIF4G2, EIF5, EIF5A, EIF5AL1, EIF5B, EIF6, ELOB, ELOC, ELP5, EMC4, EMC6, EMC7, EMG1, EMP3, ENO1, ENSA, ENY2, ERH, ESF1, ETFA, EWSR1, EXOSC1, EXOSC3, EXOSC4, EXOSC8, EZR, FABP5, FAM162A, FAM174C, FAM177A1, FAM241A, FARSA, FAU, FBL, FDPS, FIBP, FIS1, FKBP11, FKBP1A, FKBP2, FKBP3, FKBP4, FRG1, FRMD4B, FTL, FUOM, FUS, G3BP1, GADD45B, GADD45GIP1, GAPDH, GAR1, GBP1, GBP2, GBP4, GDI2, GFUS, GGCT, GHITM, GLRX3, GMFG, GMNN, GNG5, GNG8, GNL3, GPATCH4, GPR171, GPX1, GPX4, GRB2, GRPEL1, GSPT1, GSTO1, GSTP1, GTF2A2, GTF3A, GTF3C6, GTPBP4, GUK1, GZMB, H2AZ1, H3-3A, H3-3B, H4C3, HAX1, HDDC2, HIGD1A, HIGD2A, HIKESHI, HINT1, HLA-A, HLA-B, HLA-C, HLA-E, HM13, HMGA1, HMGB1, HMGN1, HMGN2, HNRNPA0, HNRNPA1, HNRNPA1L2, HNRNPA2B1, HNRNPA3, HNRNPAB, HNRNPC, HNRNPD, HNRNPDL, HNRNPF, HNRNPH1, HNRNPH3, HNRNPK, HNRNPM, HNRNPR, HNRNPU, HSBP1, HSD17B10, HSP90AA1, HSP90AB1, HSP90B1, HSPA5, HSPA8, HSPA9, HSPB1, HSPD1, HSPE1, HYPK, ID2, IFI16, IFI35, IFI6, IFITM1, IFITM2, IFNG, IFT25, IK, IL10, IL13, IL17F, IL2RA, IL2RG, IL32, IL5, IL9, ILF2, ILF3, IMP3, IMP4, IMPDH2, IRF1, IRF4, ISG15, ISG20, ITGAE, ITGB1BP1, JPT1, JTB, JUNB, KARS1, KDELR2, KGD4, KHDRBS1, KPNB1, KRT10, KRTCAP2, KTN1, LAG3, LAGE3, LAMTOR1, LAMTOR2, LAMTOR4, LAMTOR5, LAP3, LAT, LCP1, LDHA, LDHB, LGALS1, LLPH, LMAN1, LMAN2, LMNA, LRRC59, LRRFIP1, LSM1, LSM10, LSM2, LSM3, LSM4, LSM5, LSM6, LSM7, LTA, LTB, LY6E, LYAR, MACROH2A1, MAF, MAGOH, MAGOHB, MANF, MCM7, MCTS1, MDH1, MDH2, MED10, MESD, METAP2, METTL26, METTL5, MICOS10, MICOS13, MIF, MITD1, MIX23, MMADHC, MORF4L1, MRPL1, MRPL11, MRPL12, MRPL13, MRPL14, MRPL15, MRPL16, MRPL17, MRPL18, MRPL19, MRPL20, MRPL21, MRPL22, MRPL23, MRPL24, MRPL27, MRPL28, MRPL3, MRPL32, MRPL33, MRPL34, MRPL36, MRPL4, MRPL41, MRPL47, MRPL50, MRPL51, MRPL52, MRPL54, MRPL55, MRPL57, MRPS12, MRPS15, MRPS16, MRPS18C, MRPS21, MRPS23, MRPS24, MRPS26, MRPS33, MRPS34, MRPS6, MRPS7, MRTO4, MSN, MT-ATP6, MT-CO1, MT-CO2, MT-CO3, MT-CYB, MT-ND1, MT-ND2, MT-ND3, MT-ND4, MT-ND4L, MT-ND5, MT1X, MT2A, MTCH2, MTDH, MTFP1, MTHFD2, MTLN, MX1, MYC, MYDGF, MYL12A, MYL12B, MYL6, MZT2A, MZT2B, NAA10, NAA20, NAA38, NACA, NAP1L1, NAP1L4, NARS1, NASP, NAXE, NBEAL1, NCBP2, NDFIP1, NDFIP2, NDUFA1, NDUFA11, NDUFA12, NDUFA13, NDUFA2, NDUFA3, NDUFA6, NDUFA9, NDUFAB1, NDUFAF2, NDUFAF3, NDUFAF4, NDUFAF8, NDUFB1, NDUFB10, NDUFB11, NDUFB2, NDUFB3, NDUFB4, NDUFB6, NDUFB7, NDUFB9, NDUFC1, NDUFC2, NDUFS3, NDUFS5, NDUFS6, NDUFS7, NDUFS8, NDUFV1, NDUFV2, NEDD8, NFKB1, NFKBIA, NHP2, NICOL1, NIFK, NME1, NME1-NME2, NMT1, NOL7, NOLC1, NONO, NOP10, NOP16, NOP56, NOP58, NPM1, NPM3, NSA2, NSRP1, NT5C, NUCKS1, NUCLEOLIN, NUDC, NUDT1, NUDT5, NUTF2, NXT1, OAZ1, ODC1, ORMDL1, ORMDL2, OST4, OSTC, P4HB, PA2G4, PABPC1, PAICS, PAK1IP1, PAM16, PAPOLA, PARK7, PARP1, PCBP1, PCBP2, PCNA, PDAP1, PDCD11, PDCD2, PDCD5, PDCD6, PDIA3, PDIA6, PEBP1, PET100, PFDN2, PFDN4, PFDN5, PFDN6, PFN1, PGAM1, PGK1, PHB1, PHB2, PHF5A, PHPT1, PIM2, PIM3, PIN1, PKM, PLP2, PMF1, PMVK, PNO1, POLD2, POLE3, POLR1D, POLR2E, POLR2F, POLR2G, POLR2H, POLR2I, POLR2J, POLR2K, POLR2L, POLR3K, POMP, POP7, PPA1, PPAN, PPDPF, PPIA, PPIB, PPM1G, PPP1CA, PPP1CC, PPP1R14B, PPP4C, PRDM1, PRDX1, PRDX2, PRDX3, PRDX4, PRDX5, PRDX6, PRELID1, PRKDC, PRMT1, PRP4K, PRPF40A, PRR13, PRRC2C, PSMA1, PSMA3, PSMA4, PSMA5, PSMA6, PSMA7, PSMB1, PSMB10, PSMB2, PSMB3, PSMB4, PSMB5, PSMB6, PSMB7, PSMB8, PSMB9, PSMC1, PSMC2, PSMC3, PSMC4, PSMC5, PSMC6, PSMD1, PSMD11, PSMD12, PSMD13, PSMD14, PSMD2, PSMD4, PSMD6, PSMD7, PSMD8, PSMD9, PSME1, PSME2, PSMG2, PTGES3, PTMA, PTP4A2, PTPN1, PTPN6, PTPN7, PTPRCAP, PUF60, PUM3, PWP1, PYURF, RAB5IF, RAB7A, RABAC1, RAC1, RAC2, RACK1, RAD23A, RAN, RANBP1, RAP1A, RAP1B, RARS1, RBIS, RBM17, RBM25, RBM3, RBM39, RBM8A, RBMX, RBPJ, RBX1, REEP5, RER1, RGCC, RGS10, RGS16, RHOA, RNASEH2C, RNASEK, RNF126, RNF145, RNF181, RNF19A, RNF213, RNF7, RNH1, RNPS1, ROMO1, RPA2, RPA3, RPF1, RPF2, RPL10, RPL10A, RPL11, RPL12, RPL13, RPL13A, RPL14, RPL15, RPL17, RPL18, RPL18A, RPL19, RPL21, RPL22, RPL22L1, RPL23, RPL23A, RPL24, RPL26, RPL26L1, RPL27, RPL27A, RPL28, RPL29, RPL3, RPL30, RPL31, RPL32, RPL34, RPL35, RPL35A, RPL36, RPL36A, RPL36AL, RPL37, RPL37A, RPL38, RPL39, RPL4, RPL41, RPL5, RPL6, RPL7, RPL7A, RPL7L1, RPL8, RPL9, RPLP0, RPLP1, RPLP2, RPP30, RPS10, RPS11, RPS12, RPS13, RPS14, RPS15, RPS15A, RPS16, RPS17, RPS18, RPS19, RPS19BP1, RPS2, RPS20, RPS21, RPS23, RPS24, RPS25, RPS26, RPS27, RPS27A, RPS27L, RPS28, RPS29, RPS3, RPS3A, RPS4X, RPS4Y1, RPS5, RPS6, RPS7, RPS8, RPS9, RPSA, RPSA2, RRP15, RRP7A, RSL1D1, RSL24D1, RSRC2, RTF1, RTRAF, RUNX3, RUVBL1, RUVBL2, RWDD1, S100A10, S100A11, S100A4, S100A6, SAP18, SAR1A, SAT1, SDF2L1, SDHB, SDHC, SEC11A, SEC11C, SEC61B, SEC61G, SEC62, SELENOH, SELENOK, SELENOS, SELENOT, SERBP1, SERF2, SERP1, SET, SF3B2, SF3B5, SF3B6, SFPQ, SFT2D1, SH2D2A, SH3BGRL3, SIVA1, SKP1, SLBP, SLC25A3, SLC25A5, SLC25A6, SLC3A2, SLIRP, SLX9, SMC3, SMIM26, SMS, SNF8, SNRNP27, SNRNP40, SNRNP70, SNRPA, SNRPA1, SNRPB, SNRPB2, SNRPC, SNRPD1, SNRPD2, SNRPD3, SNRPE, SNRPF, SNRPG, SNU13, SOCS1, SOD1, SOD2, SON, SP100, SPCS1, SPCS2, SPCS3, SRA1, SRGN, SRI, SRM, SRP14, SRP19, SRP72, SRP9, SRPK1, SRPRB, SRRM1, SRRM2, SRSF11, SRSF2, SRSF3, SRSF7, SRSF9, SS18L2, SSB, SSBP1, SSNA1, SSR2, SSR3, SSR4, SSRP1, SSU72, ST13, STAT1, STING1, STIP1, STOML2, STRAP, SUB1, SUMO1, SUMO2, SUMO3, SUPT16H, SUPT4H1, SURF4, SVIP, SYF2, SYNCRIP, SYNGR2, TAF9, TAGLN2, TALDO1, TAP1, TAPBP, TARS1, TAX1BP1, TBCA, TBCB, TCEA1, TCP1, TDG, TFAM, THOC7, THRAP3, TIMCC, TIMM10, TIMM13, TIMM17A, TIMM44, TIMM8B, TKT, TMA16, TMA7, TMBIM4, TMBIM6, TMCO1, TMED2, TMED9, TMEM126A, TMEM126B, TMEM147, TMEM14B, TMEM160, TMEM167A, TMEM208, TMEM258, TMEM50A, TMSB10, TMSB4X, TNF, TNFAIP8, TNFRSF18, TNFRSF25, TNFRSF4, TNFSF10, TNIP2, TNIP3, TOMM20, TOMM22, TOMM40, TOMM5, TOMM7, TOP1, TPI1, TPM3, TPM4, TPR, TPRKB, TPT1, TRA2B, TRAPPC1, TRAPPC2L, TRAPPC3, TRAPPC4, TRIR, TRMT10C, TRMT112, TSPO, TSR3, TTC1, TUBA1B, TUBA1C, TUBA4A, TUBB, TUBB4B, TUFM, TXN, TXN2, TXNDC17, TXNL1, TXNL4A, TYMP, U2AF1, U2SURP, UBA52, UBB, UBC, UBE2D2, UBE2D3, UBE2I, UBE2L3, UBE2L6, UBE2M, UBE2N, UBE2S, UBE2V1, UBL5, UBXN1, UBXN4, UCP2, UFC1, UFD1, UFM1, UPF2, UQCC2, UQCC5, UQCR10, UQCRB, UQCRFS1, UQCRH, UQCRQ, USP16, UTP11, UXT, VAMP8, VAPA, VCP, VDAC1, VDAC2, VDAC3, VPS29, WARS1, WDR1, WDR43, WDR74, WDR83OS, XRCC5, XRCC6, XRN2, YBX1, YIF1A, YRDC, YWHAB, YWHAE, YWHAQ, YWHAZ, ZBED2, ZC3H15, ZMAT2, ZNF593, ZNF706, ZNHIT1, ZNRD2
Column: Table_5.XLSX-CD4T_Mem_AntiCD3-Unnamed_0
Caption: Anti-CD3/CD28 treatment induced CD69 protein expression on NK cells, and transcription of 74 genes (**Supplementary Table 5**)  Click here for additional data file

Genes (928): ABCF1, ABRACL, ACP1, ACTR3, ADRM1, ADSL, AHSA1, AIMP1, AK2, ALDOA, ANAPC11, ANP32A, ANP32B, ANP32E, ANXA2, AP2B1, AP2S1, APEX1, APOBEC3C, APRT, ARF1, ARF5, ARF6, ARHGDIA, ARL6IP4, ARLN, ARPC1B, ARPC2, ARPC3, ARPC4, ARPC5L, ATOX1, ATP1B3, ATP5F1A, ATP5F1B, ATP5F1C, ATP5F1D, ATP5IF1, ATP5MC1, ATP5MC2, ATP5MC3, ATP5ME, ATP5MF, ATP5MG, ATP5MJ, ATP5MK, ATP5PB, ATP5PD, ATP5PF, ATP5PO, ATP6V0B, ATP6V0E1, ATP6V1F, AUP1, AURKAIP1, BANF1, BATF, BATF3, BAX, BAZ1A, BBLN, BCLAF1, BEST1, BOLA2B, BOLA3, BRIX1, BRK1, BSG, BTF3, BUB3, BUD23, BUD31, BZW1, C11orf58, C12orf57, C19orf53, C1QBP, C8orf33, CACYBP, CALM1, CALM2, CALM3, CAMTA1, CANX, CAP1, CAPZA1, CAPZB, CBX3, CBX6, CCDC124, CCDC167, CCDC85B, CCND2, CCND3, CCT2, CCT3, CCT4, CCT5, CCT6A, CCT7, CCT8, CD2, CD320, CD3D, CD47, CD63, CD7, CD74, CD99, CDC123, CDC37, CDC42, CDK2AP2, CDK4, CDV3, CEBPZ, CFLAR, CHCHD10, CHCHD2, CHMP2A, CHURC1, CIAO2B, CIB1, CIRBP, CISD1, CISD2, CISD3, CKLF, CKS1B, CKS2, CLIC1, CLPP, CLTA, CMSS1, CNBP, CNPY2, COA4, COPE, COPS6, COPS9, CORO1A, COX16, COX20, COX4I1, COX5A, COX5B, COX6A1, COX6B1, COX6C, COX7B, COX7C, COX8A, COXFA4, CREM, CSNK2B, CWC15, CYC1, CYCS, CYTIP, DAD1, DBI, DCTPP1, DCUN1D5, DCXR, DDOST, DDT, DDX1, DDX18, DDX21, DDX24, DDX39A, DDX46, DDX5, DEK, DESI1, DKC1, DNAJA1, DNAJB11, DNAJB6, DNAJC15, DNAJC2, DNAJC7, DNAJC8, DNMT1, DPY30, DRAP1, DSTN, DUSP2, DUT, DYNLL1, EBNA1BP2, EDF1, EED, EEF1A1, EEF1B2, EEF1D, EEF1E1, EEF1G, EEF2, EID1, EIF1AX, EIF2S1, EIF2S2, EIF3A, EIF3D, EIF3E, EIF3F, EIF3G, EIF3H, EIF3I, EIF3J, EIF3K, EIF3M, EIF4A3, EIF4G2, EIF5, EIF5A, EIF5AL1, EIF5B, EIF6, ELOB, ELOC, EMC4, EMC6, EMG1, EMP3, ENO1, ENSA, ENY2, ERH, ESF1, EWSR1, EXOSC4, EXOSC8, FABP5, FAM162A, FAM174C, FAM241A, FAU, FBL, FDPS, FIS1, FKBP11, FKBP1A, FRG1, FTL, FUS, G3BP1, GADD45B, GADD45GIP1, GBP2, GDI2, GGCT, GHITM, GLRX3, GMFG, GNG5, GNL3, GPATCH4, GPR171, GPX1, GPX4, GRPEL1, GSPT1, GSTO1, GSTP1, GTF2A2, GTF3A, GTF3C6, GTPBP4, GUK1, H2AZ1, H3-3A, H3-3B, H4C3, HDDC2, HIGD2A, HIKESHI, HINT1, HLA-E, HM13, HMGA1, HMGB1, HMGN1, HMGN2, HNRNPA0, HNRNPA1, HNRNPA1L2, HNRNPA2B1, HNRNPA3, HNRNPAB, HNRNPC, HNRNPD, HNRNPDL, HNRNPF, HNRNPH1, HNRNPK, HNRNPM, HNRNPR, HNRNPU, HSBP1, HSD17B10, HSP90B1, HSPA8, HSPA9, HSPD1, HSPE1, HYPK, IFI16, IFITM2, IFT25, IL2RA, IL2RG, ILF2, ILF3, IMP3, IMP4, IMPDH2, IRF1, IRF4, ITGB1BP1, JPT1, JTB, JUNB, KARS1, KDELR2, KGD4, KHDRBS1, KPNB1, KRT10, KRTCAP2, KTN1, LAG3, LAGE3, LAMTOR1, LAMTOR2, LAMTOR4, LAMTOR5, LCP1, LDHA, LDHB, LMAN1, LMAN2, LRRC59, LRRFIP1, LSM1, LSM2, LSM3, LSM4, LSM5, LSM6, LSM7, LTA, MACROH2A1, MAGOH, MAGOHB, MCM7, MCTS1, MDH1, MDH2, MESD, METAP2, METTL26, METTL5, MICOS10, MICOS13, MORF4L1, MRPL1, MRPL11, MRPL12, MRPL13, MRPL14, MRPL15, MRPL17, MRPL18, MRPL20, MRPL21, MRPL22, MRPL23, MRPL24, MRPL27, MRPL3, MRPL32, MRPL33, MRPL36, MRPL4, MRPL41, MRPL47, MRPL51, MRPL52, MRPL54, MRPL55, MRPL57, MRPS12, MRPS15, MRPS16, MRPS18C, MRPS21, MRPS23, MRPS24, MRPS34, MRPS7, MRTO4, MSN, MT-ATP6, MT-CO1, MT-CO2, MT-CO3, MT-CYB, MT-ND1, MT-ND2, MT-ND3, MT-ND4, MT-ND4L, MT-ND5, MT1X, MTCH2, MTDH, MTFP1, MTHFD2, MTLN, MYC, MYDGF, MYL12B, MZT2B, NAA10, NAA20, NAA38, NACA, NAP1L1, NARS1, NASP, NBEAL1, NCBP2, NDFIP2, NDUFA1, NDUFA11, NDUFA12, NDUFA13, NDUFA2, NDUFA3, NDUFA6, NDUFA9, NDUFAB1, NDUFAF2, NDUFAF3, NDUFAF4, NDUFAF8, NDUFB1, NDUFB10, NDUFB11, NDUFB3, NDUFB4, NDUFB6, NDUFB7, NDUFB9, NDUFC1, NDUFC2, NDUFS3, NDUFS5, NDUFS6, NDUFS7, NDUFS8, NDUFV2, NEDD8, NHP2, NICOL1, NIFK, NME1, NME1-NME2, NMT1, NOL7, NOLC1, NOP10, NOP16, NOP56, NOP58, NPM1, NPM3, NSA2, NSRP1, NUCKS1, NUCLEOLIN, NUDC, NUDT5, NUTF2, OAZ1, ODC1, ORMDL1, ORMDL2, OST4, OSTC, P4HB, PA2G4, PABPC1, PAICS, PAM16, PAPOLA, PARK7, PARP1, PCBP1, PCBP2, PCNA, PDAP1, PDCD11, PDCD5, PDIA6, PEBP1, PET100, PFDN2, PFDN4, PFDN5, PFDN6, PGAM1, PGK1, PHB1, PHB2, PHF5A, PHPT1, PIM2, PIM3, PKM, PLP2, PMF1, PNO1, POLD2, POLE3, POLR1D, POLR2E, POLR2F, POLR2G, POLR2H, POLR2I, POLR2J, POLR2K, POLR3K, POP7, PPA1, PPAN, PPDPF, PPIA, PPM1G, PPP1CA, PPP1R14B, PPP4C, PRDX1, PRDX2, PRDX3, PRDX4, PRDX5, PRDX6, PRELID1, PRKDC, PRMT1, PRR13, PRRC2C, PSMA1, PSMA3, PSMA4, PSMA5, PSMA6, PSMA7, PSMB1, PSMB10, PSMB2, PSMB3, PSMB4, PSMB5, PSMB6, PSMB7, PSMB8, PSMC1, PSMC2, PSMC3, PSMC4, PSMC5, PSMD1, PSMD11, PSMD12, PSMD13, PSMD14, PSMD2, PSMD4, PSMD6, PSMD7, PSMD8, PSMG2, PTGES3, PTMA, PTP4A2, PTPN7, PUF60, PUM3, PWP1, PYURF, RAB5IF, RAB7A, RAC1, RAC2, RACK1, RAD23A, RAN, RANBP1, RAP1B, RBIS, RBM17, RBM25, RBM3, RBM39, RBM8A, RBMX, RBPJ, RBX1, REEP5, RER1, RGCC, RGS10, RGS16, RHOA, RNASEH2C, RNF145, RNF181, RNF19A, RNPS1, ROMO1, RPA2, RPA3, RPF1, RPF2, RPL10, RPL10A, RPL11, RPL12, RPL13, RPL13A, RPL14, RPL15, RPL17, RPL18, RPL18A, RPL19, RPL21, RPL22, RPL22L1, RPL23, RPL23A, RPL24, RPL26, RPL26L1, RPL27, RPL27A, RPL28, RPL29, RPL3, RPL30, RPL31, RPL32, RPL34, RPL35, RPL35A, RPL36, RPL36A, RPL37, RPL37A, RPL38, RPL39, RPL4, RPL41, RPL5, RPL6, RPL7, RPL7A, RPL7L1, RPL8, RPL9, RPLP0, RPLP1, RPLP2, RPS10, RPS11, RPS12, RPS13, RPS14, RPS15, RPS15A, RPS16, RPS17, RPS18, RPS19, RPS19BP1, RPS2, RPS20, RPS21, RPS23, RPS24, RPS25, RPS26, RPS27A, RPS27L, RPS28, RPS29, RPS3, RPS3A, RPS4X, RPS4Y1, RPS5, RPS6, RPS7, RPS8, RPS9, RPSA, RPSA2, RRP15, RRP7A, RSL1D1, RSL24D1, RSRC2, RTRAF, RUVBL1, RUVBL2, RWDD1, S100A10, S100A11, S100A6, SAP18, SAR1A, SDHB, SDHC, SEC11A, SEC11C, SEC62, SELENOF, SELENOH, SELENOS, SELENOT, SEPTIN7, SERBP1, SERF2, SERP1, SET, SF3B2, SF3B5, SF3B6, SFPQ, SH2D2A, SH3BGRL3, SIVA1, SKP1, SLC25A3, SLC25A5, SLC25A6, SLC3A2, SLIRP, SLX9, SMIM26, SMS, SNF8, SNRNP27, SNRNP70, SNRPA1, SNRPB, SNRPB2, SNRPC, SNRPD1, SNRPD2, SNRPD3, SNRPE, SNRPF, SNRPG, SNU13, SOD1, SOD2, SON, SPCS1, SPCS2, SPCS3, SRI, SRM, SRP14, SRP19, SRP72, SRP9, SRPK1, SRPRB, SRRM1, SRRM2, SRSF11, SRSF2, SRSF3, SRSF7, SRSF9, SS18L2, SSB, SSBP1, SSNA1, SSR2, SSR3, SSRP1, SSU72, ST13, STIP1, STOML2, STRAP, SUB1, SUMO1, SUMO2, SUPT16H, SUPT4H1, SURF4, SYNCRIP, SYNGR2, TAF9, TAGLN2, TALDO1, TAP1, TAPBP, TARS1, TBCA, TCP1, TDG, THOC7, THRAP3, TIMCC, TIMM10, TIMM13, TIMM17A, TIMM44, TIMM8B, TKT, TMA16, TMA7, TMBIM6, TMCO1, TMED2, TMED9, TMEM126A, TMEM147, TMEM160, TMEM167A, TMEM208, TMEM258, TNF, TNFAIP8, TNFRSF4, TOMM20, TOMM22, TOMM40, TOMM5, TOMM7, TOP1, TPI1, TPM3, TPM4, TPRKB, TPT1, TRA2B, TRAPPC1, TRAPPC2L, TRAPPC3, TRAPPC4, TRIR, TRMT10C, TRMT112, TSPO, TTC1, TUBA1C, TUBB, TUBB4B, TUFM, TXN, TXN2, TXNDC17, TXNL1, TXNL4A, U2AF1, U2SURP, UBA52, UBC, UBE2D2, UBE2D3, UBE2I, UBE2L3, UBE2L6, UBE2N, UBE2S, UBL5, UBXN1, UBXN4, UFC1, UFD1, UFM1, UQCC2, UQCC5, UQCR10, UQCRB, UQCRFS1, UQCRH, UQCRQ, USP16, UTP11, UXT, VAMP8, VAPA, VCP, VDAC1, VDAC2, VPS29, WARS1, WDR1, WDR43, WDR74, WDR83OS, XRCC5, XRCC6, XRN2, YBX1, YIF1A, YRDC, YWHAB, YWHAE, YWHAQ, YWHAZ, ZBED2, ZC3H15, ZNF593, ZNF706, ZNHIT1, ZNRD2
Column: Table_4.XLSX-Common_T_cell-GAPDH
Caption: including IFNG, Type I interferon-inducible genes (ISG15, ISG20), and interferon regulatory factors (IRF1, IRF4) (**Supplementary Table 4**)  Click here for additional data file

Genes (811): AAMP, AATF, ABCE1, ABT1, ACAT2, ACIN1, ACOT7, ACTR2, ADAR, ADH5, ADI1, ADISSP, ADK, ADSS2, AFG3L2, AHCY, AIF1, AIMP2, AKR1B1, ALG13, ALG5, ALKBH2, ALYREF, AMD1, ANAPC15, ANAPC5, ANKRD11, ANTKMT, ANXA11, AP3S1, APOL2, ARHGDIB, ARIH2, ARL14EP, ARL2, ARL5A, ARL6IP5, ARMC10, ARMH1, ARPP19, ASNSD1, ASXL1, ATAD2, ATF4, ATG12, ATG3, ATIC, ATP6V1E1, ATP6V1G1, ATRAID, BAG1, BAZ1B, BCAS2, BCL2A1, BCL2L12, BLOC1S2, BLVRA, BMS1, BRD2, BRD7, BRD9, BRMS1, BTF3L4, BTG3, BYSL, BZW2, C14orf119, C1D, C1orf122, C1orf35, CAPNS1, CAPRIN1, CAPZA2, CAST, CBR1, CBX1, CBX5, CCAR1, CCDC12, CCDC137, CCDC25, CCDC47, CCL2, CCL22, CCNC, CCNI, CD164, CD27, CD28, CD2BP2, CD3E, CD3G, CD52, CD53, CD6, CD82, CDC42SE1, CDC42SE2, CDC5L, CDK11A, CDK11B, CDKN2D, CENPH, CENPM, CENPU, CENPV, CENPW, CFAP20, CFAP298, CFAP97, CFDP1, CHCHD3, CHCHD5, CHD4, CHEK1, CHLSN, CHMP2B, CHTOP, CIAO1, CIAO2A, CINP, CISH, CLDND1, CLINT1, CLSPN, CMC1, CMC2, CNIH4, CNOT7, CNOT9, COA6, COMMD1, COMMD3, COMMD4, COMMD6, COPS3, COPS5, COPZ1, CPNE1, CRELD2, CRIP1, CS, CSDE1, CSK, CSNK1A1, CSNK2A1, CTNNBL1, CUTA, CXCL8, CYB5A, CYBC1, CYRIB, DAP3, DARS1, DAZAP1, DAZAP2, DBF4, DBNL, DCAF13, DCTN6, DDA1, DDX3X, DDX52, DDX56, DERL2, DHFR, DHX15, DHX36, DHX9, DIMT1, DMAC1, DNAJA2, DNAJC21, DNAJC9, DNPEP, DNTTIP2, DPH3, DPP7, DRG1, DUS1L, DUSP23, DUSP4, EBP, EBPL, ECH1, ECHDC1, ECHS1, EIF1B, EIF2A, EIF2B1, EIF2S3, EIF3B, EIF4B, EIF4E, EIF4E2, EIF4EBP1, EIF4G1, EIF4H, ELAVL1, ELOF1, EMD, EPRS1, ERG28, ERGIC3, ERI3, ERP29, ESD, ETF1, ETFB, ETHE1, ETS1, EXOC2, EXOSC5, EXOSC7, EXOSC9, EZH2, FAAP20, FAM107B, FAM133B, FAM204A, FAM50A, FARSB, FDFT1, FDX1, FEN1, FERMT3, FKBP8, FLNA, FMC1-LUC7L2, FNBP1, FOXP1, FSAF1, FTH1, FTSJ3, FUBP1, FUNDC2, FXN, FXR1, FYRD1, G3BP2, GABARAP, GABARAPL2, GART, GATD3, GBP5, GEMIN6, GEMIN7, GET3, GINS2, GLO1, GLRX2, GLRX5, GMPS, GNAI2, GNAS, GNB1, GNB2, GNL2, GNPDA1, GPI, GPN3, GRHPR, GRSF1, GRWD1, GSTK1, GTF2F1, GTF2H2, GTF2H5, GYPC, GZMM, H2AZ2, HADHA, HARS1, HAT1, HAUS1, HCLS1, HDAC1, HDAC2, HDGF, HELLS, HERPUD1, HIF1A, HINT2, HLA-DPA1, HLA-DRA, HLA-DRB1, HLA-F, HMGB2, HMGN3, HMOX2, HNRNPL, HPF1, HPRT1, HRAS, HSPA14, HSPA4, HSPBP1, HSPH1, HUWE1, IAH1, IDH2, IDH3B, IDH3G, IER2, IFI27L2, IFITM3, IFRD2, IL2, IL27RA, IMMT, IRF8, ISCU, ISOC2, ISY1, ITGB2, ITPA, JAGN1, JAML, JOSD2, KIAA1143, KIF2A, KIF5B, KNOP1, KPNA2, KRR1, KXD1, LAPTM5, LARP1, LARP7, LCK, LCP2, LEPROTL1, LIMD2, LITAF, LPXN, LRPAP1, LRR1, LSM12, LTA4H, LTAP1, LTV1, LUC7L3, LYPLA1, LYPLA2, LYRM4, M6PR, MAD2L1, MAD2L2, MALSU1, MAP1LC3B, MAP2K2, MAP2K3, MAP7D3, MAPKAPK3, MAPRE1, MAT2A, MATR3, MAZ, MBNL1, MCM2, MCM3, MCM5, MCM6, MCRIP2, MCUB, MCUR1, MEA1, MEAF6, MED28, MED30, MED4, METTL9, MFNG, MIEN1, MIER1, MKKS, MLF2, MLX, MOB1A, MPC2, MPDU1, MPG, MPHOSPH10, MPHOSPH6, MPLKIP, MRPL2, MRPL35, MRPL37, MRPL39, MRPL40, MRPL42, MRPL43, MRPL46, MRPL53, MRPL58, MRPL9, MRPS10, MRPS11, MRPS14, MRPS18A, MRPS18B, MRPS2, MRPS25, MRPS28, MRPS31, MRPS35, MRPS5, MRPS9, MT-ATP8, MT-ND6, MTPN, MTREX, MTX1, MYCBP, MYCBP2, MYG1, MYH9, NAA15, NAA50, NABP2, NAE1, NANS, NAPA, NCBP2AS2, NCOR1, NDUFA10, NDUFA5, NDUFA8, NDUFB5, NDUFS2, NDUFS4, NDUFV3, NELFE, NENF, NFE2L2, NFKBIB, NGDN, NINJ1, NIP7, NIT2, NME2, NMI, NOB1, NOC2L, NOC3L, NOL8, NOP53, NOPCHAP1, NOSIP, NPC2, NSFL1C, NSMCE1, NTMT1, NUBP1, NUBP2, NUDCD2, NUDT21, NUDT22, NUP62, OCIAD1, OCIAD2, OLA1, OTUB1, OXA1L, PABPC4, PABPN1, PAFAH1B3, PAIP2, PAK2, PARL, PAXX, PBDC1, PCLAF, PCMT1, PCNP, PDCD10, PDCL3, PDHA1, PDHB, PDXK, PES1, PFDN1, PGD, PGLS, PGP, PHAX, PHF14, PIH1D1, PIN4, PITHD1, PITPNB, PLEKHJ1, PLGRKT, PMAIP1, PMPCB, PNN, POLDIP2, POLR1C, POLR1F, POLR1G, POLR1H, POLR2C, POLR3H, POP4, POP5, PPA2, PPHLN1, PPID, PPIF, PPIG, PPIH, PPP1CB, PPP1R2, PPP1R7, PPP2CA, PPP2R1A, PPP4R2, PPT1, PQBP1, PRELID3B, PRICKLE4, PRIM1, PRPF19, PRPF31, PRPF38B, PRPF6, PSAP, PSENEN, PSMD3, PSME3, PSMF1, PSMG1, PSMG3, PTBP1, PTGES2, PTPMT1, PTPRC, PTRH1, PTS, PYCR1, PYCR2, QTRT1, RAB10, RAB11A, RAB1B, RAB2A, RAB5C, RAB8A, RABEP1, RABGGTB, RAD21, RAD23B, RAD51C, RALA, RALBP1, RALY, RANGRF, RBBP4, RBBP7, RBCK1, RBM27, RBM28, RBM42, RCC1, RDX, REL, RELB, REX1BD, REXO4, RFC1, RFC3, RFC4, RFXANK, RHEB, RHOF, RHOG, RILPL2, RIOK1, RNASEH2A, RNASEH2B, RNASET2, RNMT, RPAIN, RPAP3, RPIA, RPL39L, RPN1, RPP21, RPUSD3, RRP1, RRP1B, RRP9, RRS1, RSRC1, RTCB, RTF2, S100A8, SAE1, SAFB, SAMM50, SAMSN1, SAP30BP, SATB1, SBDS, SCAF11, SCAMP3, SCAND1, SCNM1, SCO2, SCP2, SDAD1, SDF4, SDHAF3, SDHD, SEC13, SEC61A1, SELENOW, SEPTIN1, SEPTIN6, SEPTIN9, SERPINB1, SF1, SF3A3, SF3B1, SF3B4, SHMT2, SIAH2, SINHCAF, SKIC8, SLC1A5, SLC25A11, SLC25A39, SLC38A5, SLC39A4, SLC43A3, SMAP2, SMARCA4, SMARCA5, SMARCB1, SMARCC1, SMARCE1, SMC1A, SMC2, SMC4, SMC5, SMDT1, SMIM11, SMIM12, SMIM7, SNAPC5, SNAPIN, SNRNP200, SNRNP25, SNW1, SNX17, SNX3, SNX5, SNX6, SP110, SPAG7, SPOUT1, SQSTM1, SREK1, SREK1IP1, SRPRA, SRRT, SRSF1, SRSF10, SRSF4, SRSF5, SRSF6, SSBP4, SSR1, STAG2, STAT3, STAU1, STK4, STMP1, STUB1, SUCLG1, SUGT1, SUPT5H, SURF2, SURF6, SUZ12, SYAP1, SZRD1, TAF10, TAF11, TAF1D, TAF7, TCEAL8, TCERG1, TCF25, TCOF1, TECR, TERF2IP, TEX30, TFDP1, TFRC, TGFB1, TGS1, THOC2, THOC3, THOC6, THUMPD3, THYN1, TIMM17B, TIMM23, TIMM50, TIMM8A, TIMM9, TIPIN, TK1, TLE5, TMEM106C, TMEM109, TMEM141, TMEM14C, TMEM165, TMEM18, TMEM183A, TMEM205, TMEM230, TMEM256, TMEM59, TMEM70, TMPO, TNFAIP3, TNFSF14, TRAF1, TRAP1, TRAPPC5, TRIAP1, TRIM28, TRMT6, TRUB2, TSFM, TSLIG1, TSR1, TSTD1, TUBG1, TUSC2, TWF2, TXNDC9, TYMS, TYROBP, TYW3, U2AF2, UBA1, UBA2, UBALD2, UBE2A, UBE2B, UBE2C, UBE2G2, UBE2J2, UBE2K, UBE2T, UBE2V2, UCHL3, UCHL5, UMPS, UQCRC1, UQCRC2, URI1, URM1, UROD, UROS, USP1, USP14, UTP14A, UTP18, UTP6, VAMP5, VBP1, VKORC1, VMA21, VPS25, VPS28, VPS35, VRK1, VSIR, VTI1B, WBP4, WDR12, WDR18, WDR46, WDR77, WTAP, XTBD1, YAF2, YDJC, YEATS4, YTHDC1, YTHDF2, YWHAH, ZC3H13, ZC3H8, ZCCHC10, ZCRB1, ZDHHC12, ZNF207, ZNF511, ZNG1A, ZNG1B, ZNG1E, ZNHIT3, ZPR1, ZRANB2, ZWINT
Column: Table_4.XLSX-Common_Naive_T_cell-STMN1
Caption: including IFNG, Type I interferon-inducible genes (ISG15, ISG20), and interferon regulatory factors (IRF1, IRF4) (**Supplementary Table 4**)  Click here for additional data file

Genes (483): A1BG, AARSD1, ABCF2, ABI3, ACADM, ACAT1, ACBD6, ACD, ACTL6A, ACTN4, ACYP1, ADIPOR1, AGFG1, AHI1, AKIRIN1, ALG3, ANAPC13, ANKRD39, APH1A, ARCN1, ARL1, ASCC3, ATAD3A, ATAD3B, ATAD5, ATG101, ATP1A1, ATRX, ATXN10, BABAM1, BCL2L1, BDP1, BEX2, BLOC1S4, BRD4, C12orf43, C15orf40, C1orf174, C1orf52, C1orf56, CAMLG, CARD19, CCDC86, CCNK, CD247, CD37, CD55, CD8A, CD8B, CDC45, CDCA4, CDCA7L, CDK12, CDK6, CDT1, CENPK, CENPN, CETN3, CHAC2, CHAF1A, CHCHD4, CHD1, CHD3, CHID1, CIAPIN1, CMPK1, CNDP2, CNIH1, CNOT1, COA1, COA8, COMT, COMTD1, COPB1, COPS2, COPS4, COPS8, COX19, CPSF6, CRLS1, CSE1L, CTBP1, CTCF, CTDNEP1, CTNNB1, CTPS1, CTSA, CUEDC2, CWC22, CWC27, CXCL1, CXCR3, CYB5B, CYFIP2, DCTD, DCTN3, DDB1, DDRGK1, DDX10, DDX49, DDX50, DDX54, DDX55, DENND2D, DERL1, DFFA, DHPS, DHX30, DIAPH1, DIS3, DLD, DNAJA3, DNAJB1, DOHH, DTD1, DYNC1LI1, DYNLL2, E2F4, EEF2KMT, EFTUD2, EI24, EIF2B3, EIF2B4, EIF2B5, EIF4A2, ELOA, ELOVL1, EMC3, EMC8, ENOPH1, ERCC1, ERGIC2, ERICH1, EXOC3, EXOSC2, FAM216A, FAM32A, FASTKD4, FBXO6, FH, FIP1L1, FKBP5, FLAD1, FTSJ1, FYN, G6PD, GAMT, GCSH, GFER, GIMAP5, GLOD4, GNL1, GORASP2, GOSR2, GOT2, GPAA1, GPS1, GPS2, GTF2E2, GTF2F2, GTF2H2C, GTF2I, GTPBP6, HACD3, HDDC3, HDHD5, HIRIP3, HLA-G, HMBS, HMGXB4, HNRNPUL1, HP1BP3, HTATSF1, IARS1, ICAM2, IDH3A, IDI1, IER3, IFT57, IL1B, ILKAP, IMMP1L, INO80C, INTS11, IPO5, IPO7, IQGAP1, ISCA1, ISCA2, IST1, ITGB3BP, JUND, KCNAB2, KDELR1, KHSRP, KPNA3, LAMP1, LARP4, LETM1, LIF, LONP1, LRPPRC, LRRC75A, LSP1, LYRM2, LYZ, MAF1, MAK16, MAPK1IP1L, MATK, MAX, MCM10, MCM4, MCMBP, ME2, MECP2, METAP1, METRN, METTL1, METTL21A, MFAP1, MFF, MGMT, MGST3, MLST8, MMAB, MNAT1, MOB4, MORF4L2, MPC1, MPHOSPH8, MPV17L2, MRM2, MRPL10, MRPL38, MRPL44, MRPL48, MRPS22, MRPS30, MSH6, MTCH1, MTHFD1L, MTIF2, MTIF3, MTX2, MZT1, NAGK, NARF, NAT10, NBN, NCLN, NDUFAF6, NELFCD, NFU1, NHERF1, NIPA2, NOAZFP, NOC4L, NOL10, NOL11, NOL12, NOP2, NR2C2AP, NRBP1, NSD3, NSMCE4A, NSUN5, NT5C3B, NUDCD1, NUDT3, NUDT4, NUP37, NUP85, NUP88, NUP93, ORAI1, ORC6, OSBPL8, OSGEP, OXCT1, PAFAH1B1, PAIP1, PDCD2L, PEF1, PELP1, PET117, PFKP, PHF11, PHF19, PHF20L1, PHF6, PIM1, PINX1, PLEKHB2, PLRG1, PLSCR1, PMPCA, PNISR, PNP, PNPT1, POLR2A, POLR2D, POLR3D, PPIE, PPIL1, PPP1R11, PPP1R12A, PPP2R3C, PPP2R5C, PPP5C, PRKAR1B, PRMT5, PRPF38A, PRPF8, PRPS1, PRPS2, PRR7, PSIP1, PSMC3IP, PSME3IP1, PSMG4, PTCH2, PTPN2, PTPRE, PTRH2, PTRHD1, QDPR, RAB18, RAB1A, RABEPK, RABL6, RAD1, RAE1, RAMAC, RASSF5, RBFA, RBM19, RBM26, RBM38, RFC2, RHOH, RIF1, RLIG1, RNASEH1, RNF114, RNF187, RNF216, RNF220, RNF5, RPP38, RPP40, RPS6KB2, RRM1, RRP36, RSBN1L, RTN4, RWDD4, S100A9, SAFB2, SARAF, SDHAF2, SEC63, SEH1L, SEPHS2, SERPINB6, SF3A1, SFXN4, SH3GLB1, SIGMAR1, SKA2, SLC25A19, SLC25A33, SLC27A5, SLC29A1, SLC35B1, SLC38A1, SLC39A3, SLC50A1, SLC7A5, SMARCD1, SMCHD1, SMIM15, SMIM30, SMU1, SPG21, SPRY1, SPTSSA, SRFBP1, SRP54, SRP68, STARD7, STK17B, STX8, TAF12, TAF15, TAOK3, TARDBP, TATDN1, TBL3, TBX21, TGOLN2, THAP7, THUMPD1, TIAL1, TIMM22, TIMMDC1, TIPRL, TM2D3, TMED3, TMED4, TMEM11, TMEM123, TMEM179B, TMEM243, TMEM33, TMEM97, TMEM9B, TMUB1, TMX1, TMX2, TNFRSF1B, TOR1A, TOX4, TRA2A, TRABD, TRMT1, TRMT61A, TSEN15, TSLIG3A, TSN, TSR2, TSSC4, TTF1, TTF2, TXLNG, TXNDC12, TXNRD1, UBAP2, UBAP2L, UBE2F, UBE3A, UBQLN1, UBTF, UCK2, UNG, UPF3A, UPF3B, UQCC3, UQCC4, USE1, USP10, UTP23, UTP3, UTP4, VASP, VIM, VMA12, VMP1, WBP11, WDR3, WDR33, WDR4, WDR70, WDR75, WIPF1, XPO1, YARS1, YME1L1, YWHAG, YY1, ZAP70, ZBTB32, ZCCHC17, ZCCHC9, ZFR, ZNF106, ZNF22, ZNF326, ZNF581, ZNF622, ZNF90, ZNFX1, ZNHIT6
Column: Table_4.XLSX-CD8_T_Naive-NPW
Caption: including IFNG, Type I interferon-inducible genes (ISG15, ISG20), and interferon regulatory factors (IRF1, IRF4) (**Supplementary Table 4**)  Click here for additional data file

Genes (58): ACTB, ACTG1, ATP5F1E, B2M, BST2, CALR, CCL3, CCL4, CD48, CFL1, COX17, COX7A2, EIF1, EIF4A1, FKBP2, GBP1, HLA-A, HLA-B, HLA-C, HSP90AA1, HSP90AB1, HSPA5, IFI6, IFITM1, IFNG, IL32, ISG15, ISG20, LTB, LY6E, MANF, MIF, MT2A, MYL12A, MYL6, NDUFB2, NFKBIA, PDIA3, PFN1, POLR2L, POMP, PPIB, PSMB9, PSME1, PSME2, RNF213, RPL36AL, SDF2L1, SEC61B, SEC61G, SELENOK, SRGN, SSR4, TMSB10, TNFRSF18, TUBA1B, TYMP, UBB
Column: Table_4.XLSX-Common_NK_and_T-GZMB
Caption: including IFNG, Type I interferon-inducible genes (ISG15, ISG20), and interferon regulatory factors (IRF1, IRF4) (**Supplementary Table 4**)  Click here for additional data file

Genes (6): CRTAM, CTSC, GZMH, LYST, RAB27A, XBP1
Column: Table_4.XLSX-CD8T_Unique-TNFRSF9
Caption: including IFNG, Type I interferon-inducible genes (ISG15, ISG20), and interferon regulatory factors (IRF1, IRF4) (**Supplementary Table 4**)  Click here for additional data file

Genes (5): BIRC3, CCL3L3, CCL4L1, KLRD1, PLEK
Column: Table_4.XLSX-CD8T_memory_unique-PTMS
Caption: including IFNG, Type I interferon-inducible genes (ISG15, ISG20), and interferon regulatory factors (IRF1, IRF4) (**Supplementary Table 4**)  Click here for additional data file

Paper: PMC8010670 (part 3 of 4)
